Paper: PMC6400406 (part 1 of 3)
Source: Rummagene, which extracts columns of genes from supplementary tables. Genes are given as human symbols even where the study used another organism, and not in the table's order.

Column: pbio.3000152.s012.xls-TS2_stressgenes_map-Unnamed_2
Caption: enzymatic incubation of mouse kidney tissue in the study by Adam and colleagues [22] (**S2 Table**)  Stress markers.(XLS)  Click here for additional data file
Genes (204): TPPP3, DDIT4, ZFP36L1, RERG, JUN, RND1, ERF, RHOB, PTGS2, CSRNP1, GCH1, TAGLN2, ICAM1, TACSTD2, ANKRD1, HSPB1, DDIT3, TMEM171, SRGN, STAT3, NUPR1, SLC38A2, TNFRSF12A, RND3, TUFT1, LSAMP, HOXC6, PLAUR, EGR2, DNAJB9, BCL6, AOC2, LMNA, TNFSF9, SLC43A1, MXD1, RCAN1, GLA, GPRC5A, EGR1, ADAMTS4, DUSP2, PPP1R10, FOSL2, ARC, ISG15, NFKBIA, PHF13, RASD1, FBXO32, DUSP14, PAH, EPHA2, H3C11, DUSP1, ZFP36, SLC5A12, GDF15, MIOX, NR1D1, IRF1, NR4A2, PER2, SERPINE1, RGS16, PROCR, NFKB2, MLF1, KLF11, NR4A1, FOXJ1, KLK1, IRAK2, DNAJB4, IER2, CREM, GADD45A, SLC25A25, IFRD1, KLF2, CBX4, SERPINA1, ITPKC, ACTG1, KRT8, HBEGF, ELF3, SNAI1, FRAT2, NFKBIZ, PDK4, CD83, SERTAD1, MAP3K8, CXCL10, GADD45B, HMOX1, APOLD1, PER1, MIDEAS, DPEP1, PMAIP1, RRAD, SERPINA6, PIM1, RPL9, PVR, F3, CCN1, MAFF, BHLHE40, PRR7, IKZF4, DUSP8, ATF3, SOCS3, KLF5, SRF, SAT1, CEBPB, LUM, TRIB1, AMOTL2, SLC14A1, WEE1, TNFAIP3, BIRC3, ACTB, CDKN1A, REL, GADD45G, IRS2, ERRFI1, SPP2, CXCL16, ADAMTSL1, GPX3, KDM6B, ATF4, ACTA1, FREM1, PPP1R15A, ADM, PIM3, MAFK, SLC13A1, TOB2, TIPARP, RNF122, ARID5A, DUSP5, CD14, CCN2, UBALD1, JUNB, KLF4, GEM, BCL2A1, UBC, CSTA, SLC51B, EHHADH, VMP1, DUSP10, RELB, CDKN2B, ASS1, SFN, NR4A3, FOSB, IL1B, NFIL3, CLDN4, PLK3, FAM110D, IER3, RASSF1, TGIF1, BCL3, GAPDH, KRT18, REM2, BTG2, AKAP12, ADAMTS1, PROSER2, KLF6, TF, FOS, ENKUR, JUND, CCRL2, KLF16, DLK1, EDN1, TIFA, HSPB8, SAMSN1, SLC66A2, MAP3K14, COQ10B, PFKFB3, C5, TMEM252

Column: pbio.3000152.s013.xls-Marker_set-The_top_4_per_cluster_from_the_marker_set_candidates_based_on_AUROC
Caption: level filtering (see Methods). This resulted in 88 marker genes (S6A Fig, marker set, **S3 Table**)  New marker sets.(XLS)  Click here for additional data file
Genes (89): PTPRO, CENPK, EMID1, LHX1, KRT17, CACYBP, FNDC3A, CENPF, MRPL18, MUC6, THSD7A, AKR1B1, ECSCR, HOXC6, TFCP2L1, RPS12, OLFM3, PCLAF, LAMP5, CRABP2, COXFA4L2, GLYAT, TAGLN, MDK, PHLDA2, PRSS23, CIMAP3, PAX8, SMIM24, PCP4, CALCA, ELF5, ICAM2, CORO1A, RPL22, MAL, RSPO3, REN, PPIB, RPS3A, PALS1, HMGB2, RAN, MACROH2A1, TYMS, RANBP1, SNRPD2, SFRP1, GNAS, ZFAND2A, CFAP126, CD53, MOXD1, CCNB2, PRXL2A, RAMP2, RRM2, TPPP3, KLK6, CCND1, HAS2, IL1R1, NKAIN3, SFRP2, TINAGL1, RPL35, C1orf210, ADH1C, NUPR1, FGF7, LST1, C17orf58, SULT1E1, TSPAN15, TMEM100, MITF, CD24, HOXD8, IRX1, CAPS, DNAJB1, STXBP6, SLC12A1, LSP1, EGFL7, APOE, NUSAP1, CUBN, CCDC198

Column: pbio.3000152.s013.xls-Marker_set-Unnamed_1
Caption: level filtering (see Methods). This resulted in 88 marker genes (S6A Fig, marker set, **S3 Table**)  New marker sets.(XLS)  Click here for additional data file
Genes (88): MACROH2A1, APOE, CAPS, RRM2, RPS12, EGFL7, NKAIN3, RANBP1, SFRP1, PPIB, ECSCR, ICAM2, SFRP2, HOXD8, GLYAT, KRT17, CACYBP, DNAJB1, CENPK, NUSAP1, PCLAF, RAMP2, SULT1E1, SNRPD2, REN, PAX8, LHX1, TINAGL1, GNAS, ZFAND2A, STXBP6, PALS1, COXFA4L2, SMIM24, PCP4, C17orf58, HMGB2, FGF7, MUC6, CIMAP3, CD24, TPPP3, MDK, TFCP2L1, PRSS23, PHLDA2, RAN, CRABP2, KLK6, LAMP5, ELF5, ADH1C, LST1, CCND1, RPS3A, PTPRO, RSPO3, LSP1, AKR1B1, CENPF, MITF, CORO1A, IRX1, IL1R1, MRPL18, CUBN, TMEM100, OLFM3, TAGLN, NUPR1, MAL, EMID1, PRXL2A, CALCA, C1orf210, MOXD1, RPL35, RPL22, SLC12A1, CFAP126, HOXC6, THSD7A, TSPAN15, CD53, CCDC198, CCNB2, TYMS, HAS2

Column: pbio.3000152.s013.xls-KeyGenes_set-Genes_in_the_KeyGenes_model_with_non-zero_parameters
Caption: level filtering (see Methods). This resulted in 88 marker genes (S6A Fig, marker set, **S3 Table**)  New marker sets.(XLS)  Click here for additional data file
Genes (89): LST1, TSPAN15, LGALS1, KRT17, SLC12A1, KCNJ1, NCF4, MKI67, NUSAP1, CCND1, OLFM3, REN, TEK, PTH, ID3, ERP27, HMGB2, ARL4C, CCNB1, DNAJB1, HES4, CD48, CAV1, TMEM100, CTSC, NPHS2, AURKB, APOA1, ATP6V1B1, LGALS2, APLNR, APOM, THSD7A, CENPF, HIGD1B, CA7, LYZ, TAGLN, IGFBP7, PTN, HMGA1, PDZK1, CCL2, PCLAF, COL1A2, DEFB1, CALCA, IRX1, DKK1, PTPRO, PNOC, CRHBP, SFRP1, CAV2, POSTN, BCAT1, CHD9NB, PAPPA2, AQP2, GLYAT, MAFB, HSPA6, CUBN, ELF5, IRX2, SULT1E1, CRYM, HAO2, SMIM22, AGR2, UBE2C, PIF1, FAM167B, RTN1, H4C3, WNT7B, AMN, TM4SF18, HMMR, AOC1, SLC2A3, STMN2, GIMAP7, SFRP2, PSMA2, KANK3, CCNB2, RBP5, CXCR4

Column: pbio.3000152.s013.xls-KeyGenes_set-Unnamed_1
Caption: level filtering (see Methods). This resulted in 88 marker genes (S6A Fig, marker set, **S3 Table**)  New marker sets.(XLS)  Click here for additional data file
Genes (91): HMMR, COL1A2, STMN2, RBP5, CTSC, PSMA2, CCND1, TEK, H4C3, APLNR, DKK1, ATP6V1B1, PTH, AQP2, MAFB, KANK3, HAO2, LST1, PNOC, AGR2, PTPRO, WNT7B, ID3, NUSAP1, TSPAN15, CUBN, SLC12A1, MT-CYB, CAV1, NCF4, IGFBP7, PCLAF, LGALS1, NPHS2, CRHBP, IRX2, PIF1, GLYAT, FAM167B, HSPA6, MT-CO1, FNDC3A, KRT17, ARL4C, PAPPA2, KCNJ1, CD48, SFRP1, REN, UBE2C, TM4SF18, CCNB1, AOC1, GIMAP7, LYZ, CCL2, APOA1, HMGB2, SLC2A3, AURKB, LGALS2, OLFM3, SMIM22, SFRP2, CENPF, HES4, RTN1, DEFB1, POSTN, CALCA, BCAT1, SULT1E1, MKI67, HIGD1B, APOM, THSD7A, IRX1, TMEM100, TAGLN, CXCR4, CAV2, AMN, PTN, CA7, DNAJB1, CCNB2, HMGA1, CRYM, ELF5, ERP27, PDZK1

Column: pbio.3000152.s014.xls-Podocytes_wk11_13_18-ensembl_gene_id
Caption: genes (fold change > 2 in any comparison, false discovery rate (FDR) < 0.05, **S4 Table**  Differential expression analysis.(XLS)  Click here for additional data file
Genes (102): EIF1AY, PAX8, POLG2, NFKBIA, SNAI1, RNF220, FOXC2, MLF1, ST6GALNAC2, COL1A2, IER5, CA2, REL, MMP23B, H2BC8, LOX, INSIG1, HSPA1B, GPC3, PLK2, SRSF7, VWA1, CNTFR, LEFTY1, ITIH5, RPS26, GABARAP, HSPA1A, LDLR, ECM1, PDZK1IP1, EGR2, DDX3Y, RPL17, IGFBP2, RSRP1, TLE1, TPM1, COL3A1, S100A10, PER1, DNAJB1, NFKB2, RPL35A, CKS2, TAGLN2, STT3B, PSMD3, HEXIM1, LURAP1L, AKTIP, PHYHIP, TNFRSF12A, BGN, GADD45B, CTSL, COL18A1, ID1, GATD3, INTS6, RPS4Y1, MSMO1, PPA1, HES4, TMEM100, TXNIP, NPNT, RFK, DCN, DDIT4, ID2, ARRDC4, PPP1R15A, SBSPON, DYNLL1, ANXA1, SPON2, MAFF, ADM, HLA-C, GSDMA, NR4A1, B2M, IER2, ATF3, KLF4, IER3, CCN2, DNAJB4, NHERF2, BEX1, EPCAM, TYRO3, HLA-B, RAMP1, TSPAN8, GADD45G, ARRDC3, DDN, ARID5B, ALKAL1, ENPEP

Column: pbio.3000152.s014.xls-Podocytes_wk11_13_18-HUGO
Caption: genes (fold change > 2 in any comparison, false discovery rate (FDR) < 0.05, **S4 Table**  Differential expression analysis.(XLS)  Click here for additional data file
Genes (102): CTSL, PHYHIP, IGFBP2, DNAJB1, TMEM100, HEXIM1, ITIH5, ID1, ID2, ARID5B, PDZK1IP1, MAFF, BGN, ALKAL1, TXNIP, DDX3Y, MMP23B, GSDMA, TYRO3, INSIG1, KLF4, PAX8, AKTIP, PSMD3, DDN, RPS4Y1, LDLR, MSMO1, B2M, VWA1, GABARAP, CNTFR, NR4A1, SNAI1, RNF220, HLA-C, RPL35A, FOXC2, DDIT4, EPCAM, EIF1AY, HSPA1B, PER1, ECM1, COL1A2, NFKBIA, TAGLN2, CKS2, ADM, EGR2, ATF3, GADD45G, RFK, LURAP1L, IER2, MLF1, RAMP1, REL, COL3A1, IER3, TSPAN8, INTS6, RSRP1, CA2, SPON2, RPL17, PLK2, STT3B, PPP1R15A, ARRDC3, DYNLL1, DCN, NFKB2, SBSPON, COL18A1, ANXA1, TLE1, GATD3, HES4, CCN2, S100A10, HLA-B, NHERF2, BEX1, GPC3, POLG2, PPA1, ARRDC4, RPS26, MT-ND5, TPM1, LOX, IER5, HSPA1A, SRSF7, ENPEP, GADD45B, DNAJB4, NPNT, TNFRSF12A, ST6GALNAC2, LEFTY1

Column: pbio.3000152.s014.xls-GWAS_NPC_vs_nephronEpithelium-ensembl_gene_id
Caption: genes (fold change > 2 in any comparison, false discovery rate (FDR) < 0.05, **S4 Table**  Differential expression analysis.(XLS)  Click here for additional data file
Genes (308): RAD51AP1, NR2F1, DLK1, CHRNA1, TRABD2B, DEPDC1B, NAE1, GINS2, NUSAP1, CHN1, UNG, PRC1, PCBP4, MDK, TCEAL2, GFRA1, BUB3, ITGA8, SLC38A1, MCM4, NLRP1, KIF23, ILF2, NTRK2, HMGB2, VRK1, H2BC9, OSBPL6, SINHCAF, CIP2A, UPF3B, CKAP2, MIS18A, PHF19, BEX1, MAD2L1, CALCA, SHISA3, BMPER, CDKN3, SRPK1, ECT2, GTSE1, PHLDA1, H2AC25, WDR54, HES6, LTBP1, PEG10, CDCA5, ADGRG2, HOXB2, SCG5, ETV5, OIP5, HMMR, CENPF, CENPA, UCHL1, TMSB15A, PLPPR3, HMGB3, PTPN14, KIF20A, H1-10, COL9A2, SNRPD1, FAM241B, HOXC6, CITED1, PSIP1, ASPM, NBAS, DNMT1, LYPD1, MKI67, SGO2, CCDC3, HLA-DQB1, CDCA4, DTYMK, NEK2, MMD, MAP2, CCDC74B, MMP23B, UBE2C, CDCA3, SIX1, DSN1, MIS18BP1, C1QTNF7, RNASEH2A, SKA2, ASF1B, RMI2, FBXO5, DAPL1, DLGAP5, NASP, ETV4, DEK, SFRP2, TEDC2, TPX2, HOXA9, CDC45, ELAVL4, UNCX, PRXL2A, KPNA2, DEPDC1, HMGN2, H4C3, NUF2, CDH7, CDC6, KNSTRN, DHFR, CDC20, ATAD5, DDX1, TUBA1B, PCLAF, EZH2, ARL6IP6, UBE2S, NUDT1, ABCA5, TROAP, LRATD1, ARL6IP1, KIF22, RFC3, MACROH2A1, HOXC9, PCNA, LBX2, ECEL1, BIRC5, FEN1, UBE2T, HOXC10, CENPV, SEPTIN6, MLLT11, MXD3, LMNB2, FGF8, PGP, NRXN1, SLC15A1, TACC3, CKS1B, SMC2, ARHGAP11A, FADS1, FADS2, CENPU, EYA1, CDK1, USP1, HSPA6, PRDX2, RGS4, COL2A1, C1QTNF4, TOP2A, NKAIN3, TUBA1A, RRM2, PBK, HELLS, CLSPN, CD1D, MGME1, CCNA2, PDGFC, SHMT2, CDCA8, H2AX, CENPM, MELK, FAT3, ACTL6A, AURKA, MSH2, TRDN, UBE2E3, CADM1, H2AZ1, TMPO, HOXB9, G6PD, PAX2, RFC2, PAFAH1B3, CENPW, PIF1, WASF3, CKS2, SIX2, FOXM1, GAS1, OSR1, TUBB2B, HJURP, ORC6, MYBL2, REC8, CHEK1, TYMS, LY6H, CCNB2, SOX11, MCM5, DDX39A, PARP1, DUT, KDM2B, RANBP1, HOXB4, SHISA2, MCM3, HOXB3, TEX30, PSRC1, RRM1, CDT1, AURKB, UHRF1, NPTX2, YEATS4, TK1, ACAT2, HOXA10, ANP32E, TCEAL5, TMEM100, NDC80, CHAF1A, RSPO3, MEX3A, CXCR4, HAS2, TMEM97, SPC25, SALL1, HOXB5, MACROH2A2, STMN1, CENPN, RFC5, HDAC2, MARCKSL1, EXOSC8, HOXC8, SNRNP25, CLGN, SACK1D, CENPE, KIF2C, HEY1, CENPK, COL9A1, AP1S2, MND1, DCC, C21orf58, LMNB1, SH2D4A, PIMREG, DNAJC9, SKA3, RACGAP1, MCM7, HNRNPAB, RTKN2, PLK1, RTN3, NCAPG, MEOX1, MTRFR, CCNB1, SLF1, HMGB1, NNAT, TMEM237, EMP2, LAMA4, CXXC5, SMC4, SGO1, KIF20B, MTHFD2, PKM, HOXB6, SAC3D1, CCDC34, CRABP2, PTTG1, CENPH, ZWINT, TUBB, RFC4, BCL7A, ATAD2, JPT2

Column: pbio.3000152.s014.xls-GWAS_NPC_vs_nephronEpithelium-HUGO
Caption: genes (fold change > 2 in any comparison, false discovery rate (FDR) < 0.05, **S4 Table**  Differential expression analysis.(XLS)  Click here for additional data file
Genes (308): GAS1, MSH2, NBAS, DTYMK, AURKA, CKS2, CHAF1A, CENPM, G6PD, TMEM97, DLK1, SHMT2, ACTL6A, DSN1, DLGAP5, PAX2, ACAT2, HOXB5, PRXL2A, LYPD1, RFC3, CLGN, NDC80, ORC6, PSIP1, TCEAL2, FAT3, H2AC25, HMGB2, CDCA4, TOP2A, NUDT1, ABCA5, MEX3A, DEK, ARL6IP1, CCDC3, H4C3, PBK, SFRP2, YEATS4, CDCA3, BCL7A, MXD3, NUSAP1, HSPA6, OSBPL6, TRDN, HEY1, ATAD5, HNRNPAB, HOXB2, CADM1, CDK1, SOX11, PRC1, EMP2, ATAD2, H1-10, MTHFD2, COL9A1, TMEM237, NLRP1, KIF20B, MEOX1, ANP32E, RRM2, UBE2T, RTKN2, CLSPN, HOXC9, HES6, CDC6, NUF2, USP1, CXCR4, HMMR, TMEM100, CDC45, MAP2, DEPDC1, UCHL1, TYMS, CDCA8, ILF2, MTRFR, RFC4, C21orf58, RAD51AP1, PRDX2, C1QTNF4, SKA2, FBXO5, BEX1, SAC3D1, SLC15A1, PDGFC, HOXB3, BUB3, PLK1, LTBP1, NKAIN3, VRK1, ARL6IP6, UBE2S, SLC38A1, DCC, MCM5, CIP2A, PLPPR3, KIF2C, ECEL1, BMPER, TUBB2B, TUBA1B, PTPN14, COL9A2, FGF8, HOXA10, ETV4, HLA-DQB1, UBE2E3, DEPDC1B, TROAP, FEN1, RACGAP1, RGS4, PHF19, EYA1, GFRA1, TMPO, PSRC1, HOXB4, PAFAH1B3, HMGB3, RSPO3, GINS2, UBE2C, DNAJC9, HOXA9, SGO1, CDT1, RMI2, HOXB9, CENPF, CXXC5, UNG, CCNB2, MYBL2, MGME1, SMC2, PTTG1, MLLT11, TK1, ECT2, MACROH2A2, PEG10, PCNA, SLF1, LMNB2, TUBA1A, CD1D, FADS2, NEK2, CENPK, MIS18BP1, PCBP4, ITGA8, HOXC8, UHRF1, CHRNA1, NCAPG, MACROH2A1, UPF3B, DNMT1, MMD, TUBB, REC8, C1QTNF7, CDC20, NRXN1, SHISA3, EZH2, FADS1, RNASEH2A, BIRC5, SHISA2, EXOSC8, PARP1, SIX2, CENPN, RANBP1, KPNA2, LBX2, MCM4, CENPA, PIF1, UNCX, SMC4, SCG5, CENPE, HMGN2, TEDC2, LRATD1, CCDC34, ETV5, PHLDA1, CENPW, NNAT, PIMREG, PCLAF, DHFR, KIF20A, TACC3, CALCA, TMSB15A, NBL1, CITED1, ADGRG2, ELAVL4, ZWINT, CCNA2, MCM7, SEPTIN6, DDX1, PKM, CDH7, SACK1D, SIX1, HJURP, HAS2, ARHGAP11A, TPX2, MCM3, HOXB6, CKAP2, CENPU, H2AX, HELLS, TRABD2B, SH2D4A, RFC5, CCDC74B, SPC25, MIS18A, SNRPD1, OSR1, CCNB1, HMGB1, MARCKSL1, MND1, CDKN3, H2BC9, LMNB1, MELK, LY6H, DAPL1, WASF3, SINHCAF, SKA3, CKS1B, TCEAL5, NPTX2, CDCA5, AURKB, SRPK1, KDM2B, CHEK1, RTN3, FOXM1, FAM241B, MMP23B, HOXC10, AP1S2, KIF23, HOXC6, NR2F1, CENPH, NASP, CENPV, PGP, GTSE1, MDK, OIP5, H2AZ1, WDR54, CRABP2, TEX30, KIF22, DDX39A, HDAC2, LAMA4, STMN1, SALL1, DUT, ASF1B, COL2A1, NTRK2, SNRNP25, NAE1, MAD2L1, KNSTRN, RFC2, ASPM, RRM1, CHN1, SGO2, MKI67

Column: pbio.3000152.s014.xls-GWAS_SSBpod_v_nephronEpithelium-ensembl_gene_id
Caption: genes (fold change > 2 in any comparison, false discovery rate (FDR) < 0.05, **S4 Table**  Differential expression analysis.(XLS)  Click here for additional data file
Genes (521): CDH2, PTPRO, LAMA5, ZNF143, ST3GAL6, ORC4, MYDGF, DDOST, ZNF608, EMC10, AIF1L, DSC1, NBDY, NOX3, LRRC41, PDPN, DNMT3A, TFG, PTPRQ, PSMD1, ALDH5A1, MT1X, HLA-DMB, S100A13, FKBP2, SPAG17, GALNT2, YIF1A, DAG1, C5orf15, CGNL1, LRRC47, COL13A1, PPP1R1A, TLE1, APLP1, ADAMTS9, PSMD8, UFL1, POGLUT1, ITGA3, EPB41L5, PARD3B, ATP6AP2, ACOT8, ZBTB7C, ADO, AGRN, CREG1, IQGAP2, ARMCX3, SYNPO, CXXC4, DCAF8, TSEN34, PDLIM2, SYTL1, ZNF521, DSC2, NSMCE1, ITIH5, FRMD4B, EI24, FA2H, CLDN5, RNF220, RBMS1, ADI1, AQP3, NSUN5, NHERF2, COX6C, CCNI, SNCA, NECTIN2, COX7A2, EMILIN2, PSMB1, VAMP2, SORL1, DDX1, BEX2, RAMP1, SERINC3, IGFBP2, CFL2, IGFBP4, PDIA4, PSMD3, RASSF8, B4GALT7, SSBP1, OLFM3, TGFBR3, MRGPRF, TPPP3, PARD6G, COPB2, TPM1, TMEM80, CELF2, EIF1AY, CKB, HRH2, PLAC1, GAA, RPP25L, ZBTB10, LIAT1, SEC61B, PRKCI, NRIP2, RCHY1, MRFAP1, PSMC2, CRELD1, USO1, FRAS1, IL13RA1, SMIM30, MVB12A, SLC16A1, ATP1A1, GIGYF2, UBXN4, FOXC2, AIF1, SULF1, RETREG1, RFPL1, NTRK2, FYN, GPATCH4, TMEM150C, VDAC2, FBXO21, TBXAS1, CDS1, ST6GALNAC2, CLIC5, HEPN1, TSEN15, PDE6B, NKIRAS2, HOXA9, PRDX6, GOLIM4, PON2, TSPAN2, PRUNE2, CTTNBP2, ALDH1A2, FUCA2, MYO5C, FDXR, CLIP3, FMC1, SEPTIN2, STON2, DSG2, CLDN1, PAPPA, ATP6V0B, EFEMP1, SRGAP1, IDH3B, MTHFD2L, ARPC5, TMEM266, PTPRD, TSPAN3, CTXN1, PTTG1IP, TCF7L1, DNAJC10, RAD23B, CITED2, SEMA3B, ROBO2, TRIB2, NES, MTPN, CCT7, CARD10, ETHE1, THSD7A, GAS1, TMEM106B, DTNA, CDH3, SLC37A4, APLP2, TEAD3, IL1R1, TMED10, GJA3, NUDCD2, CHI3L1, CDKN1B, TXNL4A, PRDX3, THAP8, CTSL, REXO2, FOXP1, UNC50, VGLL4, CAPZB, NFE2L1, RPN2, ARHGEF3, PFDN6, PDLIM5, YIPF6, TCEAL2, NID2, BBX, KBTBD11, MAOA, PPIB, GMDS, WT1, SYNGR2, TGFBR2, STT3A, SLC35H1, CCNDBP1, CRTAC1, HM13, ZNF24, SNRNP35, DNAJC15, P4HB, TMEM139, GPC6, PAK1, ITGA6, LGALS3, NECAB1, VAMP5, COL9A1, COA8, TCEAL3, NPHS2, SDHC, CDON, COPE, OPN3, HNRNPD, PSMD7, MMP23B, RBFOX1, PDHB, NUBPL, EIF3A, UQCRFS1, KRCC1, PDIA6, RIPOR1, NCSTN, TESC, EMID1, TMEM132A, DLG2, HS3ST3B1, HDHD2, OLFML2A, PIK3C2B, NEBL, IL10RB, RAP1GDS1, NDUFB9, PDK3, GUCY1B1, KRT19, PDE4DIP, TSNAX, FBLN2, HNRNPK, AIMP2, ERLEC1, MAOB, KIRREL2, SPCS3, PLOD2, CKAP4, TNNT2, DOC2B, PLXNA2, TCEAL8, NDUFA8, TCF21, C1GALT1C1, CNTFR, IARS1, AMMECR1, MLXIP, SPOCK2, PAG1, SEC11C, SELENOF, NKAIN4, AAMP, LRP10, CANX, CCN2, PSMD11, H2BC21, ARHGAP28, ANXA7, LAMC1, NUBP1, GCSH, IL6R, PSMD6, C1QL1, CPXM1, LEPROT, EPHX1, C1QBP, BEX4, TMED1, ARHGEF12, YWHAB, OSR2, HES4, EFNB1, PDIA3, EPSTI1, TSPAN5, TCTA, TYRO3, TIMM17B, RFLNB, MAFB, EIF3M, RRBP1, SPPL2A, RASSF10, BIRC6, SCAND1, DYNC2I1, PNPLA4, B9D1, ZNF770, KANK1, ARL1, ARF1, PSMA4, SEMA3G, KMO, CHTOP, RSPO1, ARF3, ATP5F1A, MYH9, ATP5IF1, SOST, PCDH9, ARHGAP5, BST2, AFDN, CD59, E2F3, POLA2, ANXA2, CHD7, FRMD3, ST3GAL1, ADAM17, MAGED1, NBPF14, UNC5C, RGS3, TMEM42, DACH1, MYH3, RGS10, ATIC, RER1, FOXC1, LRRC4C, EIF4E, EZR, C17orf58, DSP, RPH3AL, LAMB1, ZMPSTE24, CALR, TMED9, PCMTD2, AASDH, MTUS2, STT3B, KDELR1, IL17RD, SLC48A1, LZTS2, AGGF1, TMEM178A, TMX2, PXDN, CAV2, CMBL, P3H2, ISOC1, UBE2R2, PRMT1, KLK6, HACD2, STMP1, C11orf71, BMP7, SBSPON, SERINC5, FRY, SNX17, EIF5A, MTRES1, OAZ2, ATP6V1G1, CD151, NHERF1, CD200, MXRA8, AFAP1L2, IL18, PALLD, SFXN2, ENPEP, EFNB2, ZSCAN1, TMBIM4, PCBD1, MAT2A, USP11, NPHS1, VAMP8, FAAH, CTSD, MRO, AP3S1, HSP90B1, TJP1, S100A7, PPP1R9A, SEC24C, COPZ1, SLC25A4, OLA1, APELA, PKIG, XPNPEP1, ARL3, CEP104, TMX1, CAPN5, SQOR, CAPNS1, HIPK2, SSBP2, CDH12, NDUFA5, PARVA, LEFTY1, AOPEP, SMIM19, CBLB, TSPAN8, TIMM8B, VEGFA, NPR1, GTF3C1, GADD45A, NUDT9, LHX1, LOXL1, KLRB1, CRB2, CNDP2, TSC22D3, TRAM2, RAB11FIP1, SEL1L, CPT2, GOLM1, BCAM, MICU2, MRPL36, GAS6, NDNF, PTS, GSTA4, NRP2, KCNH2, ACTR3, PPP2R2B, FAT1, TNNI1, GULP1, FRMD1, PLPP3, ADAMTS1, MCC, PMP22, MCUB, FUOM, KIRREL1, PIGP, PAX8, ZNF814, PSMB6, CCPG1, CAVIN2, TCF7L2, GSS, SPINT2, SPARC, PODXL, NOTCH2

Column: pbio.3000152.s014.xls-GWAS_SSBpod_v_nephronEpithelium-HUGO
Caption: genes (fold change > 2 in any comparison, false discovery rate (FDR) < 0.05, **S4 Table**  Differential expression analysis.(XLS)  Click here for additional data file
Genes (520): IGFBP2, EIF3A, CLDN1, CBLB, HM13, LAMB1, IL1R1, ERLEC1, PLXNA2, CTSL, S100A13, MT1X, HEPN1, ACOT8, MMP23B, CMBL, TMED10, MTHFD2L, PIK3C2B, CD151, ADAMTS9, PDPN, TMX2, NDUFA8, APLP1, FOXC1, AQP3, NOTCH2, NUDT9, PPP1R9A, NKIRAS2, FKBP2, CCNDBP1, TMEM150C, CHD7, VGLL4, C5orf15, LRP10, ITGA6, MYH3, CNTFR, CAVIN2, TIMM17B, MICU2, TSEN34, ZBTB10, SPCS3, NHERF1, TSC22D3, KBTBD11, CLDN5, SOST, NSUN5, AGRN, SLC35H1, AASDH, PKIG, SDHC, CPXM1, FUCA2, POLA2, LZTS2, TMEM80, PARD3B, ZNF770, TNNI1, NUBPL, TSNAX, B4GALT7, DAG1, SMIM19, STON2, AAMP, CCNI, HLA-DMB, GIGYF2, EFNB1, ARHGEF12, TRAM2, PAPPA, COPZ1, IQGAP2, ZNF521, RPH3AL, SNRNP35, SELENOF, HRH2, ARMCX3, UBE2R2, ARL1, PIGP, TEAD3, PLOD2, COA8, ARHGAP28, FAT1, EIF3M, C1GALT1C1, IL13RA1, PON2, BEX2, CARD10, TMEM42, FYN, ISOC1, MYDGF, MRGPRF, SEC11C, E2F3, CEP104, MAFB, CTTNBP2, ARL3, AIF1L, CLIP3, UQCRFS1, P4HB, EMID1, RETREG1, NKAIN4, IL10RB, EPSTI1, SNX17, RNF220, RPN2, PLPP3, TFG, NCSTN, KLK6, UNC50, PSMD8, CAV2, GAS6, FDXR, ATP5F1A, CRTAC1, TYRO3, MYH9, USO1, PSMB6, ACTR3, PRDX6, ARPC5, SYNPO, MTRES1, FAAH, PPP2R2B, FBXO21, LHX1, PDIA4, ANXA7, ZNF814, CTXN1, PLAC1, TSPAN5, OLFM3, BST2, P3H2, GOLM1, AMMECR1, PODXL, LOXL1, FOXC2, PPP1R1A, ZNF143, PSMB1, NDUFA5, CXXC4, PSMD1, PTPRO, RGS10, TJP1, LRRC41, ATP6V1G1, IGFBP4, ARHGAP5, CPT2, NFE2L1, PXDN, PSMD3, TSPAN3, ST3GAL6, LIAT1, PDHB, EPB41L5, ALDH1A2, NECTIN2, ATP5IF1, COX7A2, MRO, SQOR, OSR2, PARD6G, PSMD6, NBPF14, CAPNS1, MAOB, EIF4E, GSTA4, CD59, CDON, AFDN, TSEN15, NES, GOLIM4, NRP2, APLP2, ZNF24, RAP1GDS1, RCHY1, GTF3C1, CDH2, MAOA, TRIB2, MLXIP, C11orf71, GAA, EMC10, MAT2A, CRELD1, RAD23B, DOC2B, NDUFB9, PSMC2, PDIA3, NPHS2, SLC25A4, NPHS1, ROBO2, KMO, PRMT1, SERINC3, MYO5C, FRMD4B, CITED2, SLC16A1, NUBP1, EIF5A, OLA1, GUCY1B1, NECAB1, TPM1, OLFML2A, SSBP2, IARS1, COL13A1, ATP6V0B, CDKN1B, STT3B, IDH3B, GADD45A, KANK1, LGALS3, ITIH5, CDH3, SULF1, DDX1, PSMA4, GALNT2, EZR, LAMC1, EFNB2, PRKCI, PMP22, RASSF8, PSMD11, TCTA, VDAC2, SBSPON, PAG1, RFPL1, DTNA, HNRNPK, CD200, TMEM266, TGFBR2, SERINC5, HACD2, ATP6AP2, SEC24C, CCPG1, DCAF8, MCUB, H2BC21, NTRK2, COL9A1, BBX, SLC48A1, COPE, KIRREL1, SPINT2, PCMTD2, GULP1, GCSH, KIRREL2, CRB2, PARVA, FRAS1, KRCC1, DACH1, AOPEP, IL18, LAMA5, CFL2, CKAP4, CKB, PDE6B, C17orf58, USP11, ST3GAL1, GJA3, FA2H, NRIP2, PRDX3, ZBTB7C, TCF7L1, GMDS, CTSD, PDIA6, CHI3L1, APELA, MRPL36, GPC6, CAPZB, EI24, HIPK2, CGNL1, S100A7, SPARC, PCBD1, PTPRD, ARF3, AIMP2, XPNPEP1, HSP90B1, COPB2, YWHAB, TMED1, RER1, RGS3, ORC4, REXO2, FUOM, TGFBR3, PPIB, ATP1A1, PSMD7, AP3S1, COX6C, OAZ2, CELF2, RASSF10, TCF21, DSC2, RRBP1, B9D1, FRMD1, NID2, YIF1A, THSD7A, TCEAL8, CNDP2, PAK1, LEPROT, TCF7L2, NDNF, SCAND1, NPR1, TBXAS1, CALR, AIF1, NCOR2, TIMM8B, C1QBP, VAMP8, AFAP1L2, EIF1AY, RBMS1, ARHGEF3, TMEM132A, SPOCK2, SEMA3G, EPHX1, UNC5C, SEMA3B, NEBL, AGGF1, CCN2, ZMPSTE24, KCNH2, HNRNPD, ST6GALNAC2, MXRA8, TCEAL3, PCDH9, PDK3, PALLD, RBFOX1, PAX8, CREG1, PTTG1IP, CCT7, TCEAL2, VEGFA, DNAJC15, SPAG17, BIRC6, WT1, STT3A, DYNC2I1, SMIM30, GSS, GAS1, TLE1, DDOST, TMEM178A, MCC, RIPOR1, MAGED1, TPPP3, PTS, BEX4, CAPN5, MRFAP1, RFLNB, NSMCE1, RSPO1, ADI1, ITGA3, YIPF6, HS3ST3B1, ADAM17, FBLN2, PDLIM5, ADO, NHERF2, BMP7, SORL1, IL6R, SYTL1, HES4, CLIC5, ARF1, EFEMP1, CHTOP, HDHD2, TMEM106B, RPP25L, UFL1, TMBIM4, MTPN, ZSCAN1, SYNGR2, ZNF608, SEL1L, ALDH5A1, TXNL4A, UBXN4, MVB12A, DNMT3A, DLG2, DSC1, TMEM139, SEC61B, KDELR1, KRT19, IL17RD, DSG2, SLC37A4, RAMP1, LEFTY1, TESC, VAMP5, LRRC47, DSP, ETHE1, NUDCD2, CANX, NBDY, SPPL2A, PRUNE2, RAB11FIP1, FRMD3, PNPLA4, TMX1, STMP1, PFDN6, THAP8, NOX3, TSPAN8, SRGAP1, LRRC4C, TSPAN2, KLRB1, C1QL1, PTPRQ, FOXP1, SNCA, EMILIN2, TNNT2, GPATCH4, ANXA2, CDS1, ADAMTS1, OPN3, ENPEP, CDH12, POGLUT1, TMED9, PDLIM2, ATIC, VAMP2, FRY, MTUS2, HOXA9, SFXN2, DNAJC10, BCAM, PDE4DIP, SSBP1

Column: pbio.3000152.s014.xls-Pod_vs_SSBpod-ensembl_gene_id
Caption: genes (fold change > 2 in any comparison, false discovery rate (FDR) < 0.05, **S4 Table**  Differential expression analysis.(XLS)  Click here for additional data file
Genes (223): COL4A3, KLF4, HRH2, SHISA2, TYRO3, HTRA1, CSRP1, KIF12, RPSA, DCDC2, NDRG2, PDIA4, FGF1, LYPD1, EHD4, MYL9, PMEPA1, S100A6, PDLIM2, PLTP, GSN, VWA1, AXL, SORL1, DUSP10, ATF3, TGFB1I1, TNNI1, HSBP1L1, ERBB3, SERTAD3, CCNL1, SQSTM1, LTBP4, IER2, SLC9D1, FBLN2, FOSB, FXYD1, HSPA1B, JUN, FRMD1, MDK, PLS3, JUNB, CD2AP, DEDD2, RRAS, OLFM3, COL13A1, ITM2B, JAKMIP2, GLIPR2, PPP1R15A, EMX2, RPLP0, NR4A1, NUCB1, TESC, E2F3, AIF1, LHX1, CHPT1, TUBB2A, SMS, KLF10, MAP1LC3A, COL4A4, MME, DDN, ANXA1, SHISA3, ACTN4, KRT19, LAMB1, TNS2, MTSS1, IL18, ALCAM, SRGAP2C, RIPOR1, VEGFA, PLD3, HOXD1, LDHB, LOX, CADM1, S100A4, C17orf58, RSRP1, TMSB4X, JUND, LMNA, MRGPRF, PMP22, DSP, BBC3, B2M, NRP2, NPHS2, NHERF2, CLIC5, CR1, NDRG1, RFLNB, TUBA1A, BEX1, TGFBR3, EGR1, ANXA2, DUSP1, RETREG1, SERTAD1, SPATA13, ST6GALNAC3, KLF6, PEA15, SF1, TPPP3, TPM1, MAFF, HSPA1A, HLA-C, HSPB1, AK1, EMID1, HSPA12A, DNAJB4, ST3GAL6, TNNT2, LDLR, NPW, EMP3, CRTAC1, TAGLN2, ADAMTS1, TMOD3, PODXL, CLDN1, ZFAND2A, PLPP1, CRYAB, KRT18, PALS1, H4C3, COL3A1, PNRC1, MYO1C, NTNG1, UBC, SAMD11, PTPRO, DNAJB1, CCN2, LRRTM1, SLC16A1, HLA-DMB, JAG1, INSIG1, MAL2, SCD5, HES1, NQO1, MAGI2, DST, CAVIN2, SYNPO, FHL1, PAX8, DUSP23, S100A11, ARID5B, NFKBIA, FAM89A, FOS, THSD7A, ARMH4, WASL, EPCAM, CA10, PHACTR4, ARC, LY6E, RAMP1, PLA2R1, ADM, SPOCK2, APOD, KLF2, CDKN1C, IQGAP2, KRT8, PC, AKAP12, VASN, PLCE1, SOCS3, BLVRB, MYLIP, DCN, ALDH1A2, IRF1, ENPEP, MGAT5, CA2, CXCL12, PPP1R1A, GADD45B, PHYHIP, ARL4A, NEDD9, PTH1R, PLPP3, CCND1, NEBL, IL1R1, MYADM, GPATCH4, DDIT3, NID2, CTDSPL, HSPA6, F3

Column: pbio.3000152.s014.xls-Pod_vs_SSBpod-HUGO
Caption: genes (fold change > 2 in any comparison, false discovery rate (FDR) < 0.05, **S4 Table**  Differential expression analysis.(XLS)  Click here for additional data file
Genes (224): TNS2, LDLR, WASL, PHYHIP, NID2, HSPB1, EMX2, EHD4, THSD7A, SPATA13, DNAJB1, S100A6, HSPA1B, DUSP10, GPATCH4, HSPA12A, SYNPO, TUBA1A, EGR1, FOS, PLTP, RFLNB, ACTN4, PAX8, APOD, PPP1R1A, VWA1, SMS, NUCB1, DUSP1, PLS3, HTRA1, MTSS1, JAG1, CCNL1, PTPRO, FBLN2, PPP1R15A, BBC3, DDIT3, PALS1, GLIPR2, ARC, FOSB, SRGAP2C, SCD5, CAVIN2, PDLIM2, PNRC1, LRRTM1, LTBP4, CCN2, EMP3, RIPOR1, IRF1, VASN, PLPP3, HES1, FRMD1, GADD45B, JUNB, B2M, ZFAND2A, IQGAP2, S100A11, MGAT5, TPM1, NRP2, PC, UBC, ARID5B, C17orf58, CLDN1, MAL2, TNNT2, COL13A1, DCDC2, FAM89A, DSP, IL1R1, JUND, LYPD1, ARMH4, COL4A3, NDRG2, CLIC5, AK1, RETREG1, MDK, IER2, DDN, HSPA1A, AKAP12, FGF1, NPW, KLF10, MAFF, CCND1, HSBP1L1, NCOR2, HLA-DMB, HLA-C, NDRG1, MAP1LC3A, JUN, CA2, FXYD1, LAMB1, RAMP1, ATF3, BEX1, LY6E, TUBB2A, KRT8, CD2AP, PLD3, ARL4A, NHERF2, GSN, FHL1, H4C3, RPSA, EMID1, MYLIP, S100A4, ANXA2, KLF6, SLC9D1, PODXL, SPOCK2, COL4A4, JAKMIP2, NEBL, DEDD2, TESC, TGFBR3, NFKBIA, INSIG1, NR4A1, TPPP3, ALCAM, VEGFA, CXCL12, TMOD3, EPCAM, NEDD9, TGFB1I1, BLVRB, ENPEP, RPLP0, TMSB4X, PMEPA1, COL3A1, RRAS, E2F3, ADM, PTH1R, CR1, NTNG1, RSRP1, CA10, TAGLN2, CTDSPL, PLPP1, ST6GALNAC3, CRYAB, TYRO3, CSRP1, SAMD11, SHISA2, PLA2R1, ERBB3, KLF2, HOXD1, ST3GAL6, KLF4, ALDH1A2, HSPA6, NPHS2, SORL1, CDKN1C, LMNA, MYO1C, MME, PMP22, AIF1, HRH2, LHX1, PDIA4, PEA15, DCN, PHACTR4, KIF12, DUSP23, SERTAD3, OLFM3, AXL, CADM1, SQSTM1, ITM2B, ADAMTS1, DST, NQO1, CHPT1, SHISA3, IL18, KRT18, KRT19, F3, PLCE1, LOX, SLC16A1, MRGPRF, CRTAC1, MYADM, SERTAD1, SF1, TNNI1, LDHB, MAGI2, MYL9, ANXA1, SOCS3, DNAJB4

Column: pbio.3000152.s014.xls-Kidney_GWAS_genes-ensembl_gene_id
Caption: genes (fold change > 2 in any comparison, false discovery rate (FDR) < 0.05, **S4 Table**  Differential expression analysis.(XLS)  Click here for additional data file
Genes (540): KLF9, RPA3, RNF152, C9, BICC1, PCBD1, ASTN2, TMC2, SASH1, ABCG2, IGFBP5, GNAS, EHMT2, GAS2, STC1, GRIN2A, CPS1, TFAP2B, LRP2, SYN2, FCRLA, UNCX, ITGB6, DHX35, PCSK2, DNAH17, DACH1, LRIG1, RGS12, SULF2, CDH7, PRRC2C, EPB41L3, MEOX2, RAI14, TMEM258, PTPRN2, LIF, RBKS, ILDR1, PRODH, TBX2, AFG2B, SRRM4, CST3, FAP, HLA-DPB1, ATL1, RGMA, KMT2C, PAX8, NFIC, KRR1, SPPL3, SLC13A3, SIM1, CHMP3, FAM171B, NXPH2, SLC7A6, ZNF444, HLA-DQB1, ATP5MF, MCTP2, CACNA1A, PTGDS, CHAF1B, TSBP1, SMIM13, NAT8, BACH2, LHX5, MYRF, ALOX15, CDK12, SORCS3, IZUMO1, SMIM29, BARX2, ACADM, PTCD1, COQ5, ADAMTS3, SRARP, DPF3, GUCY1A1, HSD17B3, SYPL2, ITGAV, IGF2R, AOC1, SDCCAG8, MPPED2, PITPNC1, CASP9, CCDC57, CNKSR3, NRG1, SH3GL3, CALM2, ATOX1, BNIPL, NTRK2, TMEM128, SLC6A13, RNASEH2C, INMT, SLC22A1, PRRC2A, COX18, SLC5A11, IRF2, RORA, SSB, PTPN13, SACK1B, POGLUT3, MINDY1, BTBD3, MPDU1, NTAN1, ATXN7L2, SLC35F3, DUSP11, RRAGD, H2BC6, SPTLC3, AP5B1, ZSCAN5A, TMX1, CERS2, GALP, ODF1, PLXDC2, WSCD1, TMEM174, TMEM132B, NR1H3, SHROOM3, ITGAX, SLAMF1, HOXD8, SLC15A2, GJA1, ARL15, KIZ, KBTBD2, SAMD3, RNF32, PDZD2, CARD9, PDZRN3, SLAMF7, TBC1D32, TMEM229B, SLC22A16, DGUOK, ZNF789, RSPO3, ITPR2, LPP, MLEC, ARMH4, SLC16A9, OSM, ADGRL2, HLA-A, TBC1D31, MYC, TLL1, ALMS1, GLT1D1, PRUNE1, PTPRT, SH3BP4, SUCLG2, TMX4, ETV5, SCAF8, ACVR2A, ZBTB41, HLA-B, PRDM8, CHRDL2, PIK3R1, GPC6, SLC16A3, PRPF18, S100A10, IGF1R, IL6, RNF10, GP2, NIN, CHD1, SMTNL2, OVOL1, RPS12, CCDC86, SPPL2A, XRN2, GLI2, SORT1, SLC2A9, INO80, IFT172, EPAS1, F12, PHLDA1, SGPP1, SUFU, TNFRSF10B, COL11A2, SYNE2, TFEB, ITGAM, CNNM2, GPANK1, ALPL, EPHX1, CEP89, KNG1, AFF3, RBM19, PIP5K1B, PFN3, RSBN1L, HSD17B8, CLMP, ESRRG, RGS14, PLCB1, GAB2, MTMR3, PRKAG2, ABCA4, RIN3, AP4E1, AUH, FCGR2B, GAS7, DOCK9, ROBO1, MLIP, FAF1, C1GALT1, SLC7A9, PLA2R1, HECTD4, KDM3A, R3HDM2, KAT5, SKIL, RSL24D1, TMEM176A, TFCP2L1, DHFR, FADS2, SLC6A12, TAPT1, WDR37, TNFRSF19, CFAP20DC, MAGEL2, ADGRB3, CYB561D1, ANXA11, CELF1, TSHZ2, KDM5A, WDR72, RHOBTB2, OSMR, PROM1, CFH, SLC34A1, KCNQ1, GIPR, ELMO1, CUBN, RASGEF1A, RHOC, CLDN14, TCEA3, SEMA6A, FBXO22, GRK6, RERG, TSPAN9, TTC21B, NAV3, MSRB3, ASPM, RPS10-NUDT3, ADAMTS5, EGFL8, MAP4K5, ACOXL, LIMK2, TP53INP2, SOX11, HPCAL1, CUX2, FNDC4, RB1, CEMIP, CAMK1D, ASPG, ACSM5, ABHD4, EPHA7, TRPM3, PKD2L1, OLFM3, FAM151B, ZSCAN20, RING1, BMP4, HLA-DOA, KLF10, MYL3, SOX5, SSBP3, DAB2, FEN1, SUDS3, DGKH, ZKSCAN5, BBS9, CRB1, SHH, ATM, GALNT15, SMAD7, MRTFA, ZNF618, POLD3, COBLL1, HECW1, HLA-DQA1, NOTCH4, FADS1, SLC22A2, GCNT1, SLC15A1, FGF5, ACADS, FGF12, NDN, DDX1, MEF2C, URI1, DAD1, PDSS2, ZNF343, FAM9B, KDM4D, KIRREL2, CASR, SLC44A5, RAPGEF5, DCTD, RND3, HNF1A, AKAP7, ERBB4, NCALD, COL4A2, PTGS1, CCDC158, SVIP, TET3, DZIP1, SCARB1, PRR7, ABTB3, TRIM4, PSORS1C1, IRX5, ZFP64, BORCS7, TRIM9, DUSP9, JPH2, MYH9, SIPA1L3, IGFBP2, ANXA9, RBM43, SLIT2, C1GALT1C1, MTX1, MED13L, ITPR1, KYNU, FBXL20, RXRB, MINDY4, PDGFRA, TTLL7, LY75, TDRD12, PADI4, TAP1, PSMB8, CDCA7, CYP3A4, SGPL1, HNF1B, GRM7, BCAS1, PREX1, RNF5, BCAS3, TMEM132C, HIPK2, PSMB9, SLC24A4, TALDO1, STN1, DPEP1, ACADL, SLC22A12, FHIT, AMIGO1, IGSF22, PABIR1, HMGA2, HIVEP3, TFDP2, TPRKB, TIAM1, XRCC2, ARHGAP20, FTO, MED1, PTPMT1, HAS2, ATXN2, SP3, ZBTB17, ADAM28, RRM2, PACRGL, ITGA6, ADCY5, MECOM, PTPRM, DLGAP3, MADD, GRIK2, SAV1, ALDH2, CCDC38, ST6GAL1, HORMAD2, DLX4, CDH18, TAP2, GPC5, SLC47A1, LMAN2, FBN3, UNC13C, APOL1, FBXL18, TMEM171, NFATC1, ABO, GOSR2, GRB14, A1CF, GALNT11, TBX1, FXYD4, AQP4, VAV3, NFAT5, HACD2, HS3ST6, CYP17A1, CERS4, THEM4, AQP1, LRP1B, PHC2, MSRB1, VEGFA, IRX3, BCL6, CNTNAP2, PTH1R, NFKB1, CPSF2, CYP26A1, UMOD, GBA1, MAF, KBTBD8, CPSF4, WNT7A, HLA-DPA1, IRX1, HLA-DRB1, SLC14A2, FCRL5, PSD4, EPHA5, ALCAM, PSMA5, RBMS1, SETDB1, GATM, PHTF2, THADA, ELOVL2, ATG4C, EYA4, CDH23, MICALL2, ACCS, KLHL29, TFAM, TJP2, PTPRO, SALL1, TRPV4, GPATCH2, ZNF436, NRG3, TCF19, COBL, TMEM60, GABRR1, MAT1A, IGF2, FIGN, ZEB2, DDHD1, UBE2Q2
